Source: Rummagene, which extracts columns of genes from supplementary tables. Genes are given as human symbols even where the study used another organism, and not in the table's order.

Genes (17): C3, CFB, CFH, CFP, FCN1, FCN2, FCN3, FLT1, MASP1, MASP2, MBL2, SERPING1, THBD, THBS1, THBS2, THBS3, THBS4
Column: 1475-2875-11-61.nxml--HUGO_Gene_Symbol
Caption: on the MBL2, MASP2, Ficolin 2 (FCN2) and Complement factor properdin (CFP) genes (Table **3**)  Single marker results of allelic and genotypic association with placental malariaGeneMBL2MASP2FCN2CFP

Paper: PMC3320545
